Source: Rummagene, which extracts columns of genes from supplementary tables. Genes are given as human symbols even where the study used another organism, and not in the table's order.

Genes (7): TNF IL15 VDR CYP27B1 IFNG IL6 IL17A
Column: fcimb-14-1487255.nxml-Table_1-Number_of_lesions; fcimb-14-1487255.nxml-Table_2-Therapeutic_outcome

Paper: PMC11750871
